Paper: PMC12418060
Source: Rummagene, which extracts columns of genes from supplementary tables. Genes are given as human symbols even where the study used another organism, and not in the table's order.

Column: APM-133-0.nxml-TABLE_1-TLR
Genes (5): TLR9 TLR5 TLR2 TLR3 TLR4
